Gene lists read by software from the paper's tables and supplementary files (Rummagene). Names were converted to human gene symbols, whatever the organism studied; row order is not kept.

Genes (7): RPL38, RPL39, UBA52, RPL37A, RPL36A, RPL37, RPL36
Column: mmc4.pdf-1-RPL35A

Genes (7): MRPL51, MRPL58, MRPL52, MRPL57, MRPL54, MRPL55, MRPL53
Column: mmc4.pdf-1-MRPL50

Genes (5): MUL1, MTX1, SAMM50, NLRX1, PHB2
Column: mmc4.pdf-4-Unnamed_8

Genes (90): NDUFB7, COX6C, NDUFV2, NDUFA2, COX4I2, ATP5ME, MT-ATP8, COX7A2, MT-ND1, COX5B, COX6B2, NDUFA11, MT-CYB, UQCRC1, NDUFS6, MT-CO2, SDHD, COX6A2, NDUFB11, COX7B, NDUFA13, NDUFA1, COX4I1, ATP5PO, MT-ND4, MT-CO3, SDHC, NDUFB5, ATP5F1D, COX7C, NDUFB4, NDUFC1, UQCR10, NDUFB9, NDUFA6, MT-ND6, NDUFA8, COX7B2, MT-ND2, MT-CO1, NDUFV1, DMAC2L, ATP5F1C, NDUFV3, NDUFB10, COX7A2L, NDUFB1, NDUFAB1, NDUFA12, NDUFA7, MT-ND3, NDUFA5, COX6A1, ATP5PB, ATP5F1A, NDUFS3, UQCRH, NDUFA10, NDUFS4, SDHA, COX8A, NDUFA3, COX7A1, ATP5PD, UQCR11, ATP5PF, UQCRB, NDUFS7, NDUFS5, NDUFB6, NDUFS2, NDUFB8, NDUFB2, NDUFS1, NDUFB3, SDHB, UQCRQ, NDUFS8, CYC1, MT-ND4L, NDUFA9, COX6B1, COXFA4, MT-ATP6, COX8C, COX5A, UQCRC2, ATP5F1B, ATP5MG, MT-ND5
Column: mmc10.xlsx-S2-6-Unnamed_2

Genes (76): NDUFS6, NDUFB4, NDUFA1, MT-ATP8, SDHA, MT-CO3, NDUFA5, NDUFB1, MT-CO1, ATP5PD, COX6C, MT-ND1, UQCR10, NDUFS8, NDUFA3, NDUFAB1, COX4I1, NDUFC1, COX5A, ATP5PB, COX6B1, ATP5MG, MT-ND4, UQCRQ, SDHD, ATP5F1D, NDUFA10, ATP5PF, COX5B, ATP5F1E, UQCRC1, COX7A2L, COX7A2, NDUFS3, MT-ND3, COX7C, NDUFB6, ATP5PO, NDUFA11, NDUFS2, SDHB, SDHC, UQCRB, NDUFA9, ATP5ME, NDUFS5, NDUFB8, NDUFS1, NDUFB9, NDUFV1, MT-ATP6, COX8A, CYC1, NDUFB7, NDUFB10, NDUFA7, NDUFA8, NDUFS4, NDUFV2, UQCRC2, MT-ND5, DMAC2L, NDUFB5, NDUFA6, NDUFV3, MT-ND2, COX7B, NDUFB3, NDUFA13, ATP5F1B, NDUFA2, NDUFA12, COXFA4, MT-CO2, MT-CYB, UQCR11
Column: mmc10.xlsx-S2-6-Unnamed_6

Genes (111): CLTB, STX1A, NID1, CAT, COL1A1, JPT1, ECM1, VAMP2, SERPINB12, S100A9, FN1, S100A8, PDAP1, PIGR, CDV3, ZC2HC1A, DBI, RHOB, MARCKSL1, LASP1, PEBP1, PRRT2, CLTA, CXADR, NEO1, ALOX12B, FGB, RAB3C, SPATA7, LGALS7, LCN2, SPOCK2, ACBD7, MARCKS, TMSB4X, BASP1, SBSN, DSG1, SV2A, GAP43, PHPT1, LAMB1, PALM, AKAP12, CDSN, RTN3, GSDMA, HAL, S100A7, MAP4, CASP14, DNAJC5, BDNF, NCCRP1, STMN3, NCAM1, SPARC, PRSS3, BSG, MPP3, LAMC1, TBCA, SNAP29, SNAP25, RGMA, MAPT, RTN4, ENSA, APOD, CTTN, SOD1, PTEN, PFDN4, TGM3, GPRIN1, NRN1, NID2, ASPRV1, RTN1, CALML5, IQUB, CORO1A, SCAMP3, SVIP, STX1B, LAMA1, CRIP2, AZGP1, TPM4, STMN1, P4HA2, CSTA, STMN2, KRT19, PKIA, TGM1, SYT2, DSC1, PRR36, PIP, MAP1B, ARG1, FAM107B, JUP, ATP1A3, SNCG, KPLCE, CPA4, DSP, CCDC43, SH3BGRL3
Column: mmc11.xlsx-S3-4-Unnamed_2

Paper: PMC11474371
